Paper: PMC4844165
Gene lists read by software from the paper's tables and supplementary files (Rummagene). Names were converted to human gene symbols, whatever the organism studied; row order is not kept.

Column: pone.0153125.s005.docx-0-Gene
Caption: analyzed against those results obtained from specimens of CA CRC. 108 genes were downregulated (**S4 Table**)  Downregulated genes in AA CRC compared to CA CRC, ranked by statistical significance.(DOCX)  Click here for additional data file
Genes (108): ABHD11 ACOT7 AGR2 AGR3 AHCYL2 ALDOA ANXA2 ASL ATP10B ATP5F1D CBLC CD74 CDX1 CES2 CHCHD10 CHMP4B CISD1 CKB CLDN3 CLTA CLTB COX4I1 CREG1 CXCL14 CYP2S1 CYSTM1 DAZAP1 DUS1L EEF1D EEF1G EEF2 EIF6 EPHX2 EPN1 EPS8L3 ETFB FAM3D FASTKD4 FTL FXYD3 GALE GGT6 GPR15LG GSR HHLA2 HMGCS2 HSD11B2 IFI27 IFITM1 INF2 ITM2C KLF5 KRT19 LAD1 LAMP1 LGALS3BP LLGL2 MDH2 MIF MISP MLPH MPST MRPL12 MUC5B MVP MYH14 MYH9 NOP53 NR2F6 OAF PABPC1 PCYT2 PITPNM1 PLAC8 PLEKHJ1 PPDPF PRDX2 PRKCSH PSME1 RALY RIN2 RNASET2 RPL13 RPL13A RPL18 RPL28 RPL29 RPL36 RPL7A RPL8 RPLP0 RPLP1 RPS15 RPS19 RPS2 S100A11 S100A6 SDHB SPINK4 STARD10 TFDP1 TFF3 TKT TNIP1 TSPAN8 UGT2A3 YBX1 ZG16

Column: pone.0153125.s002.docx-0-Gene
Caption: < 0.05 were considered to be dysregulated. In AA CRC, 205 genes were downregulated (**S1 Table**)  Downregulated genes in AA CRC compared normal adjacent tissue, ranked by statistical significance.(DOCX)  Click here for additional data file
Genes (194): ABHD11 ACAA2 ACADVL ACOT11 ACSF2 ACTG2 ACVRL1 ADAM22 ADAMDEC1 ADH1C ADTRP AHCYL2 AKR1B10 ANKRD52 ANXA11 APBA3 AQP8 ARHGEF39 ARL14 ATP5MC3 BBIP1 BCAS1 BCKDHA BEST1 BTNL3 C22orf15 CA12 CA2 CA4 CABYR CACNA1H CBLL1 CCDC152 CD177 CD63 CDC42BPB CDHR5 CEACAM1 CEACAM7 CES2 CHGA CHP2 CHRNE CKB CLDN7 CLTB CLU CNN1 CNOT7 COQ6 COX4I1 CPT1A CREB3 CSRP1 CTNS CYBA CZIB DES DHRS11 DLEC1 DMAC2L DPT EHMT2 ELP5 ERI2 ETHE1 FAM3D FCGBP FLVCR2 FTH1 FUCA1 FYRD1 GCNT3 GLTP GPR68 GPRIN1 GSN GTF2A2 GUCA2A HIGD2A HMGCS2 HPCA HPGD HPS3 HSPG2 IL24 ITM2C JCHAIN KIF13B KLF4 KLF9 KRI1 KRT20 LGALS3 LGALS4 LIMD2 LITAF LLGL1 LPIN3 LTBP3 MAGI2 MAPK7 MAZ MBNL1 MIB2 MIPOL1 MISP MOCS1 MS4A12 MTREX MUC2 MVP MYH15 MYL5 MYL6 MYL9 MYO1A MYO7B NCAPH2 NDE1 NFRKB NHSL1 NLRP9 NMT1 NOXA1 NPHS2 NT5DC2 NXPE4 PACSIN1 PADI2 PEX26 PHGR1 PI4K2A PIGH PIGR PKIB PLA2G2A PLK1 POLR2C POLR3H PPID PRCD PRR13 PTK2B RASL12 RECQL5 RELL1 SELENBP1 SELENOP SGPP2 SHMT1 SIDT2 SLC17A1 SLC25A25 SLC26A2 SLC26A3 SLC29A2 SLC4A4 SLC5A10 SLC67A1 SLIT3 SPINK4 SPINT1 SQOR SRI SRPRA ST14 STARD10 TAF10 TAGLN TCTN1 TESK1 THBS1 TMEM120B TMT1A TNFRSF13B TNFRSF14 TNK2 TP53INP2 TPM2 TRIM14 TRPT1 TSPAN1 TSPAN3 TSTD2 TYMS UGT2B17 VAMP8 VSIG2 YPEL1 ZG16 ZNF48 ZNRF1 ZSCAN2

Column: pone.0153125.s006.docx-0-Gene
Caption: of CA CRC. 108 genes were downregulated (S4 Table) and 34 genes were upregulated (**S5 Table**)  Upregulated genes in AA CRC compared CA CRC, ranked by statistical significance.(DOCX)  Click here for additional data file
Genes (25): ALPP BCAT1 BEX3 CCDC39 COL10A1 COL11A1 CYP1B1 EMB FGF7 IGFBP5 IL7 KIF26B MAP4K4 MNS1 OBSCN PCDHA2 POLR2B PRRX1 RNF224 RORA SLC2A3 THBS2 VCAN ZFHX4 ZNF772

Column: pone.0153125.s004.docx-0-Gene
Caption: upregulated and miR-3074 was downregulated. In the CA CRC specimens, 7 genes were upregulated (**S3 Table**)  Upregulated genes in CA CRC compared normal adjacent tissue, ranked by statistical significance.(DOCX)  Click here for additional data file
Genes (7): CLDN2 DPEP1 EVX1 OXGR1 SLCO4A1 SSTR5 TGFBI

Column: pone.0153125.s003.docx-0-Gene
Caption: In AA CRC, 205 genes were downregulated (S1 Table) and 150 genes were upregulated (**S2 Table**)  Upregulated genes in AA CRC compared normal adjacent tissue, ranked by statistical significance.(DOCX)  Click here for additional data file
Genes (102): ACAD11 AFAP1L2 ANAPC10 ARHGAP11A ARV1 ATAD2 ATF5 ATP11A BACE1 C5orf34 CANX CBX3 CEMIP CENPF CEP290 CFAP126 CHD4 CHD6 CHI3L1 CLDN18 CMTM6 CNNM3 COL11A1 COL4A1 DCAF13 DCBLD1 DIPK1A DLEU7 DUSP16 DZIP1 EIF2AK2 EPB41L5 ERCC1 FANCD2OS FBP2 FCGR3A FCMR FNBP1L FSIP2 GAPDHS GBP7 GCFC2 GLIPR1 GRIP2 HSP90AA1 HSP90AB1 IFNLR1 IGFBP5 IL7 KAZN KHK KRT10 LCTL LRRC37A LY6G6F MAP3K14 MAPK15 MATCAP2 MCM3AP MINDY1 MROH8 NUP93 OXGR1 PAXBP1 PHKA1 PKMYT1 PLPP6 PPP6R3 PRKDC PRKRA PRR19 PRR3 PRSS54 PRUNE2 PTPRO PVRIG RACGAP1 RBP5 RSF1 SCD SERPINA5 SLC16A4 SLC3A1 SLCO4A1 SPAG17 SPP1 STK17A STK38L STT3B SULF1 SYTL4 TAF9B TGS1 TOMM34 TOP2A TPX2 TRPM2 VCAN ZFHX3 ZFP41 ZNF337 ZNF510
